Paper: PMC12660717
Gene lists read by software from the paper's tables and supplementary files (Rummagene). Names were converted to human gene symbols, whatever the organism studied; row order is not kept.

Column: 41540_2025_612_MOESM2_ESM.xlsx-IPA_TRRUST-Y
Genes (11): BHLHE40, E2F3, TWIST1, APEX1, HOXA13, AR, ZNF217, NR4A1, POU5F1, NOTCH3, TP53

Column: 41540_2025_612_MOESM2_ESM.xlsx-IPA_TRRUST-Z
Genes (37): TP53, ABCB1, BHLHE40, MMP2, COL1A2, CXCL8, TERT, CCN2, NOTCH3, E2F3, IL1A, PDK1, CCL2, POU5F1, NDRG1, CSF1, EDN1, AXIN2, PFKFB4, TFRC, CCND1, SLC2A1, CXCL3, BAX, MET, BNIP3, DDIT4, ITGA1, HSPB1, MMP1, CYB5A, CDH1, FGF2, VEGFA, VIM, TIMP2, TNFRSF11B
